Paper: PMC8263810
Gene lists read by software from the paper's tables and supplementary files (Rummagene). Names were converted to human gene symbols, whatever the organism studied; row order is not kept.

Column: 41380_2020_Article_987.nxml--Gene
Caption: In the combined meta-analysis of peripheral and cord blood data (total sample size = 15,**3**)  Top-sites associated with aggressive behavior from the combined EWAMA of cord blood and peripheral blood (FDR 5%)EXOC3FLOT1FLOT1, TUBB, LINC00243F2RL3RP4-647J21.1SEMA7APLXNA2FAM60A
Genes (21): KIF1B, GFI1, MIDEAS, ACTC1, NREP, TNRC18, MYO1G, PLXNA2, ZNF541, CSF2, SEMA7A, IFFO2, HMHB1, ZFPM1, AHRR, LRP5, CNTNAP2, TRIM71, NCBP3, F2RL3, SINHCAF

Column: 41380_2020_Article_987.nxml--Gene_Expression_Associated_With_CpGs
Genes (6): FLOT1, SINHCAF, F2RL3, PLXNA2, SEMA7A, EXOC3

Column: 41380_2020_987_MOESM5_ESM.xlsx-S11-Unnamed_4
Caption: CpGs associated with alcohol consumption, cognitive function, educational attainment, ageing, and metabolic traits (eTable **8**)  Supplementary Tables 8–24
Genes (12): HMHB1, ACTC1, IFFO2, PLXNA2, AHRR, RPL35, TNRC18, MYO1G, PPP1R15A, F2RL3, CNTNAP2, ZFPM1

Column: 41380_2020_987_MOESM5_ESM.xlsx-S16-UCSC_RefGene_Name
Caption: CpGs associated with alcohol consumption, cognitive function, educational attainment, ageing, and metabolic traits (eTable **8**)  Supplementary Tables 8–24
Genes (48): SORBS1, FAM110A, ESPNL, PSMB8, HOXB3, B3GALT4, GAS2L2, LOXL1, ACTC1, HNRNPF, CDC42BPB, MDFIC, ATG16L2, LRRC47, SEMA7A, GNG12, FBXL18, HDAC4, TP73, BGLAP, TBCD, VMP1, GFI1, EEF1A2, KSR1, TCN1, CYP1B1, HMHB1, PLD6, ITGAL, ADO, PEX10, SPATC1L, VARS1, TNNT1, EBF3, MYO1G, EDN2, FBRS, NRIP2, POU6F2, C1QTNF8, RRAD, AHRR, LRRC32, LIME1, ZNF541, S100A6

Column: 41380_2020_987_MOESM5_ESM.xlsx-S17-UCSC_RefGene_Name
Caption: CpGs associated with alcohol consumption, cognitive function, educational attainment, ageing, and metabolic traits (eTable **8**)  Supplementary Tables 8–24
Genes (7): BCL11B, CELSR3, TRAF3, ALOX12, ACY3, FAM184B, ESYT2

Column: 41380_2020_987_MOESM5_ESM.xlsx-S18-UCSC_RefGene_Name
Caption: CpGs associated with alcohol consumption, cognitive function, educational attainment, ageing, and metabolic traits (eTable **8**)  Supplementary Tables 8–24
Genes (48): PEF1, SNED1, SOCS3, MAML3, EDN2, HNRNPF, SESN3, ARHGEF4, ATG16L2, NRIP2, LOXL1, TNNT1, SEMA7A, RRAD, PSMB8, ZNF541, SINHCAF, KSR1, MPIG6B, VMP1, VARS1, FBXL18, GFI1, SORBS1, GAS2L2, LRRC47, ESPNL, BGLAP, SOD3, LRRC32, MAST3, PEX10, ACTC1, GNG12, PLD6, TNFRSF17, ADO, CDC42BPB, HMHB1, BAHCC1, C1QTNF8, ITGAL, CYP1B1, EBF3, AHRR, FBRSL1, MYO1G, S100A6

Column: 41380_2020_987_MOESM5_ESM.xlsx-S19-UCSC_RefGene_Name
Caption: CpGs associated with alcohol consumption, cognitive function, educational attainment, ageing, and metabolic traits (eTable **8**)  Supplementary Tables 8–24
Genes (16): TNNT1, ESPN, VARS1, HDAC4, OR2L13, NRIP2, POU6F2, B3GALT4, ACTC1, ARID3A, MEST, MYO1G, PLD6, OPCML, RRAD, BGLAP

Column: 41380_2020_987_MOESM5_ESM.xlsx-S20-UCSC_RefGene_Name
Caption: CpGs associated with alcohol consumption, cognitive function, educational attainment, ageing, and metabolic traits (eTable **8**)  Supplementary Tables 8–24
Genes (13): CELSR3, FAM184B, DPPA5, HOOK2, NXN, ACY3, ERICH3, SNU13, TRAF3, ESYT2, LTBP4, ALOX12, BCL11B

Column: 41380_2020_987_MOESM5_ESM.xlsx-S21-UCSC_RefGene_Name
Caption: CpGs associated with alcohol consumption, cognitive function, educational attainment, ageing, and metabolic traits (eTable **8**)  Supplementary Tables 8–24
Genes (18): NRIP2, SESN3, ARID3A, HDAC4, MEST, MYO1G, SOD3, TNNT1, ACTC1, ESPNL, ZNF541, VARS1, LRRC47, B3GALT4, PLD6, RRAD, POU6F2, ARHGEF4

Column: 41380_2020_987_MOESM5_ESM.xlsx-S23-gene_idstr; 41380_2020_987_MOESM5_ESM.xlsx-S23-gene_name
Caption: CpGs associated with alcohol consumption, cognitive function, educational attainment, ageing, and metabolic traits (eTable **8**)  Supplementary Tables 8–24
Genes (8): TUBB, SINHCAF, FLOT1, PPP1R15A, SEMA7A, PLXNA2, F2RL3, EXOC3
